Paper: PMC11218660 (part 2 of 2)
Gene lists read by software from the paper's tables and supplementary files (Rummagene). Names were converted to human gene symbols, whatever the organism studied; row order is not kept.

Column: NIHMS2001652-supplement-Supplemental_Data_3.xlsx-CHD_DNVs-Downstream_Gene
Genes (2351): PLAC8L1 FZD3 RBBP7 RBMS1 ANXA13 PTPRF SLC12A3 RAD54L2 DNAJB1 M6PR DNALI1 PPOX ANKS4B MINDY1 ZBTB25 KATNA1 GADD45G CACNA2D4 OR2Z1 FSCN2 RPS16 UBL5 CAPN8 NFXL1 C19orf38 LYL1 PPT1 URGCP ATG10 APEX2 TOB1 ATP4A TTYH2 ELAPOR1 RBM3 NSD2 TMEM179B WDR12 GRID2IP HMOX1 SPDYC ARHGEF19 EGR1 PNMA8A PPIL1 MRPL37 CCIN FNDC9 DTD1 LOXL2 RBPMS2 SUOX TOMM6 LRP4 POLR2B TLCD5 TSLIG3A DLEU7 HSDL1 S100A1 NFATC2 ADD1 RIPOR1 CDK2 VSIR SRGN SLC1A3 HECTD4 SEC14L6 MFAP2 FGFR4 EEF1AKMT2 AHDC1 C14orf119 PRSS48 FGFR1 TPM1 FCF1 TXNL1 C2orf78 CIITA EMILIN2 BEST4 LTO1 DCAF4L1 AASDH TJP2 OOEP LTC4S WFDC1 RNASE13 NR1H2 HDDC3 GPD1 KLHL26 METTL14 TMEM182 CABLES2 SLC22A6 CGNL1 CATSPER1 NAA40 C22orf39 PLEKHG2 NRGN PPL ATXN2L RAPGEF4 ATAD3A PXDN ASPA HCRTR1 FTO USP36 LEAP2 RBM34 RBM22 RNF123 CD109 PSMC3 SPG7 SRSF4 TMEM175 RPL35 ZBTB40 RPS7 ATE1 KDM1A ZNF142 CDC20 UQCC2 RADIL EMC9 GOLPH3 PARP6 PDSS1 FBXO28 FZD9 TMEM82 C1QBP LPIN3 TRIP11 AMZ1 DOLK PHF20 NOL10 RNF40 CXXC5 FADS6 MANBAL MYOZ3 OXTR DNAJC12 PHF5A RPL18 FAM234B NTSR1 WIZ ARMH1 TSPAN9 PXN ARL2BP MOB3A EML1 PPIL6 SECISBP2 STPG3 DUSP16 CDC27 GAK BIRC7 SPDYA DOK2 MOSPD3 IQSEC1 DPP8 SEC24A DCT TOM1 SLC2A12 AMOTL2 PIWIL3 KIF23 PLSCR4 BEND3 SPATA19 LMF2 NR2C2AP CRISPLD2 TRIM47 H4C9 TP53INP2 PHLDA3 SPATA32 TUBB4B ECD CERS2 C9orf43 MT1M AKIRIN1 PMM1 GORASP1 NHSL3 SMPD1 IGFBP2 GIPC3 PSMD3 CCDC141 ACP2 MT4 KLHDC7B EXOSC10 TXNDC5 AICDA JUNB FOXA2 NPPB RARA RAB31 SMCO2 TMEM42 ITGB5 SLC22A12 SHPRH CYB561 E4F1 RPS6KA4 THRA NAA35 SPCS1 TIMCC TM4SF1 DYNLT3 ISCA2 LBH UBB ME2 DNMT3B KLB NAA25 IL10RB ZMAT5 CTC1 NAA38 RANBP10 RAB19 LIPT1 SNX17 C1orf35 NOTCH1 OGA ITGA11 HMGN1 DNASE1L2 DGUOK PLAC9 WNT11 CEP135 ZFP2 RAX2 WNK4 SLC1A2 CBY3 PPM1M H3C12 ANKRD61 PPP3R2 HTR2A POLR2D TTC16 MOSPD1 MTURN SLC44A2 BMP3 FAM229A STARD10 WDR26 PGRMC2 CTDSP2 SAP30L ATG7 DCTN6 SNRPA1 EPX EMX2 PPM1N R3HCC1 GPX3 SCFD2 EIF5A2 MAN2B2 CNN3 ADAMTS15 POLR2I RBM20 CWC27 CNTD1 HERC4 RHNO1 LHX6 LSM6 DCUN1D2 USP20 LIN7B GAS2L2 SLC3A1 HIPK1 OLA1 EMC1 CDHR4 APOL3 ZCCHC4 HMCN2 GTF2B CCDC68 ZFTRAF1 ZNF638 PGAP2 PPP2R2C PDK4 NDUFAF3 CHI3L1 ERICH5 PELI3 ARHGAP45 CHRNB1 AP2S1 RPS11 WWOX DCDC2B ATP5MG BAG2 CITED4 SLC6A12 PCSK9 TPT1 NSFL1C RNASE8 KLHL8 MYO7B PRSS3 PGAM1 SLC25A28 CLSTN1 LRRC10B VAMP4 PRF1 GNGT2 CD79A C22orf42 ZNF687 EPHA10 COG6 GOLGA6A MRPS21 CHRD KLHL40 ABHD8 AHSP WWP1 MTA1 UBE2V1 LYZ PAIP1 FBXO21 SLC2A4RG SLC2A3 INTS7 IL17C BMP6 ERC2 APOC3 MSL1 CDK17 CDKN3 EEIG2 ELOB DPEP3 ANGPTL7 BANF1 KRT18 ZNF341 MORF4L2 PSG4 PTK2 DLG4 SLC6A4 ALKAL2 IGFALS FASTKD1 MINDY4 NDFIP1 DAP3 WDR45B EGR3 CHD3 OR1D5 HNRNPA3 YBEY LIMK2 PDE12 SPATA21 RALA TRIM45 CCDC167 FAM219B C5orf52 FURIN IGFBP1 ABTB1 GAN HNRNPAB ALKAL1 CRTC3 OVOL3 PRKCD TSPYL4 PLEKHG6 POFUT2 ZBTB3 LRRC73 ESRRA APOL1 EGFLAM DDX50 YIPF5 TPM4 RBMX2 SIRPB2 NUDT8 FAM47E GPS1 PMPCB FAM114A2 C5orf63 CCDC106 OTX2 HAUS6 TNRC6B LACTB2 TRMT10C GAB1 CCNI RFPL3 EMC4 REPIN1 TMEM278 RNF8 ZFYVE1 ARFGEF2 CD72 PPP1R3D MSANTD3 PHF23 CD164 GADD45A ORC3 MAGEF1 TGM2 KIAA1958 OR6C68 ZBTB6 SYPL1 YIPF3 PIGF HBP1 TAF1L DEFA6 MAEA MINDY2 SPOUT1 NABP2 RBM12B ECSCR ACAN VAT1 EHD3 CEBPE RFC5 UHRF2 NCOA7 CGB5 ACSM6 NRDE2 NFE2L3 RPIA SRP14 CIBAR1 RBM39 INPP5E ILF2 ATP5MGL FUT4 FAF2 H1-2 RIT2 LRRC19 SYCP2 CABP1 IDH2 DLGAP4 SCAND1 TCF24 MIER1 CDT1 MAGEH1 MFSD12 SOX11 HEBP1 KNSTRN SACK1G MT3 LPIN2 SENP2 HPS6 RPS19BP1 H2AX STX11 NXPH3 ARHGEF33 SNUPN U2AF2 HMBOX1 SLC39A13 ZNF710 UCP3 AMT LHX4 ERAL1 ACY1 CPSF1 COL3A1 PIK3CA LCTL PTCD3 CHCHD5 TFAP2E TRAF6 FAR2 GNG3 C8G SHB DEFB136 ZBTB5 MAP7D1 PHF12 DPM1 TMEM25 DNAJB12 ALDOC SNRNP200 CHRM4 KLF6 PRKCB ABCC3 TMEM81 CFAP73 NREP CFAP69 HSPA9 SLC30A3 CYP19A1 THUMPD3 TP53BP2 NOC2L SLC25A26 ZBTB8B GGCT RPP25 TAF1C TMC3 UNC119B INPP5F RBM42 OTUD6B MCC CLTA ADGRG5 EXTL1 OR1J4 INF2 MAPDA TMEM44 TBX2 INPP5K SCAMP1 LHPP BMP10 DOHH IGLL1 VDAC2 KCNIP2 SLTM CD47 SMAD7 DBX1 TM7SF3 KIF21A CIBAR2 YEATS4 MARCKSL1 AIRE MST1 ZNF184 ZMYND12 SLC25A18 SPMIP11 NDUFV3 FNDC11 CALHM1 HRH2 RGS11 SNW1 PTGIR PLXND1 HERC5 DYSF CIB1 VAMP1 EIF3E ENTPD3 NHLRC4 FAM216A G6PC3 MYL2 FOXF1 PADI3 UBR4 FES PRPF39 GLE1 SOX15 OGDH ROBO2 SDK2 APOE COPS6 FNBP1L MYL6 LCN2 LRRC75B CD2BP2 TULP4 RAE1 APOLD1 BAZ1A PPP4C UQCR10 DENND10 MFAP4 IMP3 MCAM KIF3B HSPE1 DDX60L TRIM29 ATF6 ANGPTL6 ITGB7 SCAP RNF223 MUS81 SLC4A10 COX6A2 C16orf96 IDNK MFAP1 CRACR2A LIMS1 MRPL33 EMX1 CYTH2 BRF2 PAN3 SERINC4 SAAL1 HSPB2 RAD23A PABPN1 KAT2A MRPL22 SNX9 BCL2A1 RASGRF2 AP5Z1 TINF2 PAFAH1B1 BST2 CDK5RAP2 OR4D9 FABP1 SYNCRIP MKNK2 ZNF823 VILL CDS1 KLHL25 WNT10B MAD2L1 NT5C1A RBCK1 GP9 UBE2C CDK9 ERCC4 WSB1 AEBP1 ELOVL1 HHAT AKAP13 ZNF791 WDR43 RAB44 APBB1 UBE2D3 H3C3 PAPOLB PNOC SKA3 CEP78 CRH LPCAT4 FOXS1 SMCHD1 DISP3 ANKRD9 PRR36 NECTIN2 CDK19 NUBP1 CBLL1 DDX27 NPHP4 ADGRB2 CCDC9B TUT1 SERPINF1 PYCR2 ZSWIM1 NBEAL1 GTF2H5 RNF175 PODXL GCC2 XKR7 EIF2A CSTF2T CDC16 ARTN ADGRB1 CFAP119 EEF1G SLC25A36 USB1 H2BC17 AGPAT3 PSTK MALSU1 LGALS7B DENND6B ARGLU1 EFS GPT2 EXOC6B PICK1 PIGP NAPEPLD MLF2 CSNK1G2 EEF1A1 ELF5 ENO1 STX19 ATG4D CYP1A2 CHMP4A GTF3C1 NFKB1 PFKM CRIP1 YIF1B PM20D2 PSMG1 EPHX3 GKN1 SLFNL1 CDK5R1 PDZD9 USP7 TLR10 RNF122 CHMP5 DCN BCAS1 PSAPL1 TTC23L MARK1 FOXRED2 AGPAT2 SACK1D HJURP ESR1 TOP1 TOMM20 RDH5 GATAD1 PM20D1 EZH2 ATP6V1A SDF2 HTR4 ATXN3 SPEN SOWAHB HES3 LGR6 LMCD1 ZNF764 ZNF16 CLRN2 TMEM258 MTO1 ZNF557 TXNIP MRPL49 EEF2 CIMAP2 CBLC TACC1 C3orf62 BOK NIPSNAP3A KDF1 TLX2 PLEKHG1 CYP2S1 NCOR2 MAST2 C19orf44 OVOL1 PMM2 DNTTIP2 CIMAP1D CWC15 CFAP96 MAP1LC3A TNNC2 TTC1 ITGA5 HUWE1 TAOK3 CTRB1 THYN1 MYBPC3 GOSR1 COMP SLC66A3 SPI1 BAG3 FUZ GALK1 LAT2 PAF1 CHMP3 PPP1R14A TOMM40L ATP10D MLH1 CBX1 SPNS2 ACP7 CAND2 EPS15L1 PTGES2 PPIA LTBP2 PDF TMEM9 VMP1 FAM169A LDHAL6A ZBED6 PGCKA1 DYRK3 CHPF APCDD1 CALR3 SSR1 MMRN2 NUP42 PJVK PPP1R15B PRNP CA14 EIF2B4 IGIP COQ8A PREB SLC24A5 DNAJC18 B3GALT6 COL15A1 CIART NAXD HELZ TMEM203 JTB LBX1 GPR55 ZNF813 OSGIN1 ECM1 GMEB1 MBOAT4 MKRN1 CSF3 TXNDC11 AMN CD5 PSPN ZNF132 CA5A PCDHGC5 MUC1 MTRF1L ADRM1 GTPBP8 ARPC3 CTSZ ZDHHC8 CCDC8 PTTG1IP NSMCE4A YAE1 OXA1L TENM2 WDR55 ELOVL3 LYSMD4 ATL2 ADAMTS14 ROPN1B CAV2 FCSK MIOX COX8A ALKBH5 AK1 PAQR6 RBM43 ARL8A CFAP97 UFSP1 TESC MAL EVPL SLC2A6 FGFR3 PSMA6 MSRB3 PIK3R1 RAB39A IMPDH1 TMEM40 PTEN HNRNPC ACTRT2 MYL12A CEBPB F8A2 NT5DC2 CFAP141 RAVER2 CAP1 TSLIG2 IFRD2 C1orf185 ENTPD8 RHOBTB2 PAK1IP1 CTSB SERP2 CSRP3 SLC38A3 SLC35D4 PLEKHG3 DSN1 DDX39A SLC9A3 HPS1 CYB561D2 HPCAL1 COG1 LXN RPS12 ARC SLC37A3 DPY19L4 PPP1R3C ZNF439 RPRML FOXP4 VKORC1L1 GALNT18 BIN1 GAPDH ITGB1BP2 DDI2 MTG2 LRRC32 SLC9A1 CCDC137 OSER1 ACSBG2 NIPAL4 TSSK4 ELAVL3 RWDD4 ZXDC TNFRSF9 RAB9A TASOR2 TFAP4 ZFPM1 PALM3 BBS10 TRPT1 TMEM131L AAMP DYNLT1 NARS1 PPP3R1 HSPB7 SORBS2 MOCOS PDGFRL TSC1 LYRM2 SUCLA2 CENPL ZNF563 FSTL3 SDHB GGA3 CHMP2A RSPO2 TIMMDC1 ATG9A PTCD2 DICER1 ANKMY1 CXCR4 CAMK2B RNF10 COL1A2 C12orf76 GATD1 CCDC51 FAM151A CAPN3 MYRIP FNTA CABP7 TENT4A CSNK2A2 DHX40 TLCD3A STYXL1 PARP10 ACTN3 SLC24A4 PRSS57 ZC3HAV1 SEC61A2 HUNK NDUFC2 ITPKB PCYT2 CARHSP1 FKBP8 CPSF7 ADAMTSL5 NR2F2 ATP6V0D1 BHLHA15 ANGEL2 ZNF646 SLC22A4 CAGE1 CFAP161 ASRGL1 FEM1A HSPB1 HNRNPA2B1 XPA SMARCD3 JPH3 NFE2 CCT4 ANGPTL8 PIEZO1 NEIL1 METTL6 RER1 IGFLR1 VGLL4 SEC22A CLEC4D GPR3 CHD8 PRELID1 NPL SPATA31H1 NPTX2 PYROXD1 PSMA4 PPM1A PIGX AGAP5 PDYN TSPAN18 DOCK6 CRKL KIF3C TEX22 NOX5 WBP2 PDXK PRSS56 SPSB1 CDADC1 PCM1 UBE4B PSMB4 PP2D1 CXCL16 PHYKPL RYR1 SSB NAV1 CAPN9 ERLN CRLF1 KCNH3 ZNF852 HNRNPD ABHD12B SMIM17 ODAD2 MED18 EXD2 GJD3 TSPAN19 TMEM14C VMAC MEIKIN DDOST TRAPPC2L SMYD2 SASS6 ZNF668 HNRNPK AGBL2 NIN TTPAL C1QTNF12 DNAL1 MB TUFM AMZ2 LMAN1 RUSC1 CASS4 ART1 LAGE3 TCTN3 COPS8 NDUFA7 ALG12 VDAC1 ETV2 IFNAR1 NDST1 KCNMB2 PNMA2 IKBIP TNK1 TOP3B SLC25A33 EFHD1 PLPPR3 KMT2E PCSK7 RUNDC3B GRINA ELL3 KLHDC2 EIF4ENIF1 ZNF469 RLIG1 HIP1R ACTL10 ZSWIM5 GSTM5 MBTPS1 IRX4 ADORA3 FAM229B ASB13 SSC4D WWTR1 CACNB3 MIEN1 SCLT1 ASAP2 C1orf74 TMEM235 GAA LSM14B BUD13 SREBF1 GPX2 HAUS2 RUSF1 VPS28 GPS2 CCNT1 GNPTAB OSBPL5 IL17RD CZIB TMEM177 ZCCHC10 TCHP SH3GLB2 ANKRD34A CKB PARK7 DELE1 SYNJ1 KHDRBS1 KCNAB1 CMC1 DRG1 LACTBL1 ARVCF PRPF18 ALOX15 SLC6A6 ACAA2 UROD ACAD8 EARS2 CMTR1 IGFL2 UHRF1 NSUN7 AZIN1 TMED1 ARHGAP29 MYH10 MYH13 TUBB1 GPBAR1 NUTF2 AP5S1 EIF4G2 ERI3 PRKCH CAPN15 ICAM3 LRSAM1 MORN5 PNISR YY1 ZNF438 TSTD2 MRPL1 CWF19L2 MCM7 CAPZA2 ABI2 IDI2 MAU2 DRC3 CCDC85B CCDC190 EMILIN1 PRR13 PRLH SLC25A44 UPF2 BMP5 KCTD10 DOK7 ABCE1 FHAD1 CNOT6 RBFA DALRD3 SPATA20 TNNT2 ZFYVE28 FAS CFAP300 PPP2R5D TFDP2 TMEM43 MED15 GJA3 TMEM52B PCYOX1L ITK APOBEC2 WDFY1 INS STRA6 BLID CD37 MED31 PROC PRIM1 NEK9 CEL ARL6 ENTPD7 INS-IGF2 BLK GALM NSMAF SUPT20H SMU1 JUP METTL22 OVOL2 RNF114 ARFRP1 SCRT2 PHTF1 LEKR1 PPP1R12B FZD2 PLA2G4D MYOG DCTN2 RABEPK SRI ISLR ST3GAL1 ANKRD13B PHTF2 APRT TRAM1 DRAP1 VIM MRPS33 NOXA1 IRF8 HGD SERPINH1 ZNF879 ZP1 ALPL SPTBN4 RHOC FTSJ1 IGFBP4 TMED7 CCDC71 SCN8A ARHGEF39 KIAA1217 PRKAR1B HAP1 FADS1 DNAAF5 TM9SF2 THADA MRPL27 UQCC3 PTPDC1 SLC25A47 KCND1 NSA2 ABCG5 LSM10 SRP19 DPPA2 HDHD3 CKS1B PRKAR2A CHRNB2 HSPA12B C4orf36 AAR2 ANKFN1 CFAP418 CUBN LRRN4 CDCA7 MYZAP TMC7 PPRC1 EXOG C6orf120 MLLT11 LACRT FBXW5 PGLS H2BC21 IRX6 SH3PXD2A CAMK4 ZNF862 ZDHHC7 SLC12A8 DNAAF3 MTRFR ATXN2 SETD1B TMEM176B BCL2L11 SERPINB6 LSM11 UBR1 GRIA2 SPHK1 NUP50 SUSD1 COL13A1 SLC25A41 TNP2 CEP43 IRS2 CASZ1 MAP1LC3B YJU2B GTF2IRD1 LRRC46 TEKTIP1 PRSS35 CAMTA1 RNF112 CCL27 TRMT9B ATOX1 GMPR NEIL2 MYO1D RIN3 ZSCAN22 JAM2 RBM44 PDGFB AJAP1 RANBP6 GEMIN4 ITPKA RTL8C MBD4 THAP10 POMT2 COX7C IFT27 QRSL1 LYAR C19orf47 WWC1 NDUFB9 SLC38A6 TMEM183A NDUFC1 STAR GCN1 TCERG1L ZNF92 BLOC1S4 TAPT1 TNFRSF25 RGS5 NR2C1 NTAQ1 FBXW12 TSR1 UQCRB PGAM5 IFITM1 MECR PSMD6 IMMT TRPC4AP SLC10A5 TRUB2 MATN3 TNNC1 RSPH6A TBC1D17 PHF7 C18orf21 B3GNT3 C16orf90 LRCH1 CREB3L2 ZNF430 EYA4 FCHSD2 USP49 BSG EDIL3 RECQL4 EPB41L1 MRPS7 ETHE1 FGD3 PROZ OXR1 RIBC2 LRP5 GLRX CHURC1 PPP1R15A ERVW-1 EHMT1 MORN1 DIPK1A TRMT61A DOLPP1 BET1 MIOS ARRDC3 C11orf16 NTNG2 CENPE SLC6A8 HECTD3 NEO1 UBE2D2 CTU2 RNF113A ANKRD52 ADH5 MRFAP1L1 ATP8B1 KDM4A WTAP LIG1 KCNJ13 HIGD1B PIK3CD ALDH16A1 DNM2 DCXR NATD1 PTPN6 TMEM247 FASTK E2F8 SACK1F SNRPG PPFIA1 SLC9D1 SMYD5 CYCS UTS2R CHERP CYB5D2 EIF3L ZGRF1 ZDHHC2 ARL6IP4 SMARCAL1 TTLL9 ATRAID TECR TAL2 TRAPPC9 MCFD2 CARD14 MIF4GD LSR UCK1 MAP2K5 LGALS7 HPCA NOCT TMEM26 USP48 TLE6 PEF1 CDC23 DEGS1 POP7 WDR1 TTC23 RMDN2 PLXNA4 VWA1 WNT7A ITGB2 TOPAZ1 ID1 PTPRS PJA1 SUSD5 POC1A HMGB1 USP14 MYRF VWA5B2 F2 S100A7A USP47 CNTROB SLC25A20 GSG1L SCRT1 VPS37A SAMD14 SLC39A4 SWI5 TMEM33 PPP2CA AARS1 TNFRSF10B C3AR1 CEP250 FTSJ3 LRRC27 SCRG1 FDFT1 VGF BHLHE40 SNAPC2 PWWP2B SPAG4 SRSF8 IQGAP3 CELF5 POLR2C IRF2BP2 FERMT1 KLHL36 SYTL3 FBXO38 RASL10A RPL27A USP33 SPAG9 C12orf57 ING3 PRKAR2B EIF5A GPR4 PGAP3 VDAC3 KCNJ11 POLB ANGPTL4 PROS1 ANKS3 TOMM7 SGCA CCR9 NR3C1 MRPL35 ST6GALNAC6 GRM7 RPS6KA1 TELO2 LRRC10 TAC1 ACER1 CNOT12 SLC16A1 SPACDR TNFRSF10C AKT1 PTPRH DNASE1L1 UBE2R2 SPMIP4 RCSD1 HDDC2 CDKL3 METRNL SLX4IP MYLK3 TBC1D21 EIF4A3 NPM3 LMNB1 ZC3H7B FHL5 KCNJ9 SDAD1 OR1I1 DCLK2 MMP20 NAA30 ANXA2R PACSIN2 NEXN ZNF592 CDH9 CCNY PCBP1 ALPK3 MGAT4A RASGRF1 HIVEP3 HACE1 EPCAM NXPE3 TRAFD1 YPEL4 IRGC CAPZA3 ZSWIM8 DCX ROM1 DENND2B FMNL2 GATC RPL5 VANGL1 CD58 EMC10 B3GNT8 SLC13A4 SRPRA ZNF79 CTXN1 DDHD1 ATP6V1F WDR41 TPBGL RPL32 PYCARD BRD3 SUSD6 COX17 CALB1 HACD3 NPAS4 RNF157 ADCK2 CSRP1 PIGV FAM149A NUCLEOLIN UBN1 RNF216 CHAF1A SPMAP2 EIF4EBP2 SLC15A3 PFN3 NEK6 VIPR1 MYO15A TSC2 GAST RAB21 RBSN TRMT10B ARHGEF3 LASP1NB TICAM1 COL14A1 HPD PBX4 MPG OPRD1 ZNF25 TASOR TUBGCP6 FJX1 MGAT3 CDK2AP1 CEP95 EDF1 UBC CNRIP1 LIMK1 BCL7A LEMD2 FANCI EXOC6 IFT81 CACNB4 GNLY PPAT MYDGF NME1 CPA4 SAE1 FMNL1 VCPIP1 CA9 FGF23 RCC1 NHERF4 KCNG2 NUP35 RNF151 PEAK3 FAM43A PLA2G4E C8orf82 CEP70 DBF4B BORCS5 MRPL36 CDC25B LAMB2 CYB5D1 DUSP1 TP53I13 IL10 SLC7A2 CCS ID2 GAP43 PDCL2 SMC3 BLM PSMC5 ALG1 HYPK RPL26L1 OTUB1 CCNL1 MTNAP1 RIC1 WDR5B DLGAP1 SDHA SLC25A38 RAB4B DVL2 PACRG ARRDC5 TMEM97 GRTP1 ATP6V1E1 AURKAIP1 TRAF3 HBEGF SPIB ACCS ARL4A B4GALNT1 FLII TPGS2 THBS2 CMKLR2 B3GAT3 CCNI2 HARS1 SPARC EHHADH ZNF679 RARB OAZ1 IFIT3 RUNX2 DENND4C CATSPER4 ARCN1 ZMYM5 FERD3L CACNA1G PPP1CC DLST TRIM11 AMDHD2 MEI1 SPON1 ACTC1 ACVR1B C6orf62 NES RPF1 DHRS12 INCA1 NUP153 DRC8 TMC5 STPG4 TCOF1 JMJD6 USP19 SRFBP1 PPP1R35 MSANTD1 DYNC1H1 PIP5K1B CHCHD2 HAND2 TIMM50 DHX37 SOD1 ANXA6 FNDC8 GLIPR1L1 CAPN12 TOMM20L DACH1 TMEM253 DUT CCDC127 CYRIB MIB1 TMEM255B CDCP2 TSSK6 RPL13 ORAI3 MYL11 DEMA1 TMEM174 FAM53C FSCN3 FLNC SKP1 PLEKHA5 C8orf58 HPRT1 STK38 SLC4A4 LRRC25 THNSL2 PIWIL2 FGF4 UQCC6 ZNF575 COQ4 DHRS13 CRAT MYL7 PYM1 RPS6KB2 ERCC3 IL15RA SLC22A31 CYBA ELK3 REC114 SORCS2 PRG4 SOX12 BUD23 MGAT5B SUMO3 RPL12 FAM186B CCDC152 RAPGEF5 TNFRSF4 MITD1 ADAMTS1 SUSD3 IFT172 RPL36AL USP1 ZAR1 NDUFS6 RAB25 IST1 PYGB SIL1 AJM1 PPP1CA CDC25A RXFP2 AK4 ICE2 TEKT3 BRAP LTBP3 FKBP1A NSDHL GPC1 CDC7 RPL22L1 C8B CRNKL1 MCEE RNF113B ITFG2 GTSE1 PRAG1 CCDC12 TRPM5 CCDC188 POLE3 NRN1L TRIM41 BHMT2 PRELID3A C17orf107 HIRIP3 SCAF4 P2RX7 SUPT16H RPS6 PGBD1 LSG1 VIL1 AP4S1 CORO1C CABP4 LAMC3 ALOX5AP GADD45B BNIP2 RACK1 CDC42BPA ZNF541 ABHD3 DNAH14 EHBP1L1 ASIC3 RBM19 CARD9 CIB3 MYH4 CST5 PTX4 HSD3B7 AQP10 RPUSD1 DNAJC8 VENTX CDC42BPB MGST2 ZEB2 RAPGEFL1 ZSCAN9 TXLNB CACNG2 FBXO3 FBXW11 BTBD18 COLEC11 ZG16 SWAP70 PEA15 TIMM17A RRP15 SLC35B2 ILF3 WFDC2 ANAPC2 DYNLL1 INO80B CFAP20 ULK1 HOMER2 SP7 HSPB8 MACROD2 CEBPZ E2F1 TMEM59L MED28 TIRAP ACOT6 WDR74 TOE1 DHX30 PLB1 KCNJ16 EIF2AK1 SNPH NANOS2 MLANA ICMT GFPT1 ASXL1 SIRAL1 CDH15 FAM217A RTF2 IRF2BP1 KRTAP19-5 TTC14 FAM3D EGLN3 NOP53 RPRD2 GALNT11 USP45 ZSWIM4 ZNF672 ZFYVE21 GAS6 CDV3 SQOR GLTPD2 XXYLT1 GJC1 FAM76A ZFP36 ABHD1 ALYREF TRPC1 CEACAM16 MYG1 LAD1 GPR107 MDN1 CAST SOX10 HPGD GPNMB ZC3H11A UTP20 THAP7 COBL TBX10 CENPH DNAJC19 GTPBP3 DPF1 RHOG RSRC1 PRRG3 TMF1 DNAJC22 XPC JSRP1 RRP36 REN SPINK4 EYA2 NPY5R BRD3OS CD200 IL1R1 OR6C75 ARPC1B DNAL4 PAFAH1B3 KCTD18 USP16 PDE8B TOP2B ZNF514 PSMD12 NHLH1 CLUH NHERF2 STON2 FGF22 MRPL38 STAT3 JMJD4 BRPF1 ERGIC2 HSPH1 NDUFS5 NARF UNG SMOC2 GID4 FPGT ITGAX TGFB1I1 DBNDD1 PPIC PPA1 OR5K2 TMEM120A PCCB DIO1 RNASE7 CTNNA1 MT1HL1 PKP4 KIZ TOPBP1 DYNLRB1 ATPAF2 TMEM265 DENND1A KAT14 TMEM39B DMAC2 ARHGAP31 OSBPL1A SFXN2 TMEM190 CHCHD6 WRAP73 DISP1 ZWINT POU4F3 EPHB3 JOSD2 DEFB115 NKAIN4 ZRANB1 CHGB ANKRD33 GAS2L3 STK11IP MUC5B ZNFX1 ALDH9A1 RUFY2 MR1 BRK1 AKAP8L PIMREG CDC42EP1 CLK1 PRSS8 PITRM1 CLDN7 PRSS16 MPP1 PPP1R3E TRIB1 LEFTY1 KCNK3 CCDC34 ACADS PYGM RRP7A MRGPRD TTLL5 LRRTM3 LAMB1 PTGS1 SHARPIN MEX3A ARL5A PRSS23 DNAH11 DNAJC5 RPP30 FBXW8 LEUTX TUBB2A C1orf162 RHEB PSMB6 NOL3 NEURL1B RAB40B COMMD7 TRIM8 MAPK7 MLST8 IQGAP2 S1PR4 DVL3 SAMD4B TEX44 HNRNPR PLEKHO1 SLC10A2 GPR26 SSTR4 MKRN2 AAK1 ADAR PTTG2 LDHB RHD SNX1 SF3B3 NUDT5 ATP1A3 C20orf141 TBC1D31 DHX32 DLX3 POPDC3 DNASE1 TNIP3 NDUFAF1 TACO1 TRHR EML5 USP54 ANAPC7 SLC7A7 TMIGD2 VSTM2L SMAD6 SASH1 INTS10 ZFP3 RAP1A KIRREL3 TMUB2 ERLEC1 ATP5F1D RSBN1L VEZT PRR7 KDM2A FEZF1 TRIML1 KMT5B KISS1R PTOV1 KRT9 WNT8A ACOX1 PPIG SHBG APOA2 CDK5 INSM1 AMIGO2 MRM3 RELL2 REST PTPN12 CCDC38 RARRES1 EOMES RBM25 LTA4H UBXN1 ECM2 ERCC2 RFC1 CCDC82 NMRK2 ADPRS ERI1 ZAP70 CNPPD1 TMX2 DNAJC5B OVCA2 WDSUB1 LMOD3 HMG20B EIF2B5 QTRT1 MS4A15 GMFB IGF1 ADAM30 GBX2 CCNG1

Column: NIHMS2001652-supplement-Supplemental_Data_5.xlsx-Sheet1-Unnamed_1
Genes (221): ZIC3 ASXL1 GATA4 LEFTY2 NRAS MID1 DGCR2 GDF1 SHOC2 HRAS MKKS TSC2 RBM8A CEP290 DNAAF2 BCOR SETBP1 SLCO1B3 RPS17 SMAD4 TWIST1 PLOD1 RIT1 COL5A2 BBS2 MAP2K1 PITX2 TBX5 ESCO2 TLL1 ECE1 FBN1 BBS5 WDR19 SAMD11 COL3A1 COL5A1 JAG1 TBX18 NR2F2 POGZ SMAD3 TTC8 ATIC TSC1 NIPBL NKX2-6 SMAD6 GJA1 LBR CCDC39 EVC SOX9 BBS4 KMT2A KAT6B TGFBR1 DNAAF3 SMS ODAD1 PEX1 RPL5 ARHGAP31 DYNC2I1 DNAH11 NODAL ARL6 FGF8 ANKRD11 DNAAF19 NF1 COX7B ROR2 BBS10 SMAD2 SMARCE1 RAI1 FLNA SALL1 NPHP4 IFT122 EFTUD2 DNAI1 RPS19 ODAD2 LTBP4 MGP CBL NPHP3 IRX5 WDR35 CEP57 DYNC2H1 CPLANE1 SMC3 NKX2-5 RAF1 CD96 MAP2K2 B3GALT6 FOXC1 HOXA1 DDX11 MYH6 BBS7 OFD1 INVS FRYL ARID1A MED13L RPL11 COL1A1 CRELD1 ADAMTS10 MED12 ZEB2 DNAAF4 IFT140 RAB23 KRAS KMT2D TTC21B PQBP1 SF3B4 ADNP LRP2 SOS1 IFT80 TCOF1 STAMBP FBN2 SEMA3E PTPN11 MEGF8 KANSL1 CHST3 CDKN1C RPS26 ODAD3 PTEN UBR1 PKD1 FOXC2 BBS1 CHD7 RPS24 DHCR7 RBM10 DOCK6 GLI3 NOTCH1 CREBBP EVC2 DNAI2 FKTN KDM5B GPBAR1 TBX3 CACNA1C SHH CITED2 RBFOX2 FGFR1 FIG4 DNAAF1 RPS7 ZFPM2 SH3PXD2B NEK1 MKS1 FLT4 ACTB RSPH9 NSDHL BRAF BBS12 RPGRIP1L NME8 PKD2 PEX13 GATA6 CCDC154 KIF7 PHGDH TGFBR2 TRIM32 ABCC9 CEP41 BBS9 NEK8 SKI DNAH5 ELN DNAL1 CCDC40 STRA6 TAB2 SOX2 RPS10 CFC1 SMARCA4 GPC3 HCCS RSPH4A NOTCH2 TBX20 RAD21 TBX1 COL1A2 TFAP2B NSD1 GPC6 COL2A1 SMARCB1 EOGT ABCD3 FTO RPL35A EHMT1 ACVR2B ARL13B

Column: NIHMS2001652-supplement-Supplemental_Data_5.xlsx-Sheet1-Unnamed_2
Genes (608): RPS6KA2 SLIT3 CSNK2A1 KCTD10 TMED2 IFT74 SGCD PKD1 SCN5A FDX1 HEG1 DNAAF3 SOX9 CSRP3 MED12 SCN8A ADAMTS3 PTPN11 ARID2 NPRL3 HECTD1 ZMIZ1 CXCR4 MESP1 AMN CMIP GTF2IRD1 HAS2 JMJD6 COG6 ROR2 VCAN C2CD3 RTEL1 IFT38 MSTN CAPZA2 CRK GBX2 GYS1 XIAP IFT57 NTRK3 HGS OTUD7B MGRN1 DLC1 DDX11 JARID2 TBX2 AIP PIK3C3 SMG1 POFUT1 FAT4 TEAD1 KCNN4 BAZ1B JUP POGLUT1 FBLN1 PARVA F2R BCOR NSD2 DVL2 FGFRL1 MAP2K5 RPGRIP1L IL18 BMP10 ARID1A QKI FSTL1 PDGFB CFC1 LBX1 SSR1 CHTOP MESP2 VANGL2 GJA5 KLF3 WDPCP CAPNS1 INVS HDAC2 PSKH1 FLRT3 MEGF8 FIG4 RXRA MGAT1 PEPD RERE PDE12 FES RB1CC1 MAPK14 TRIM54 HIC2 FKBP1A ISL1 LDB3 PDS5A NF1 PBRM1 KIF7 NRP1 LMOD2 NCKAP1 ATP11A GJC1 FGF10 PRDM1 DNAAF4 HAND2 TTBK2 SEMA3C MAP2K3 GLDC RBL2 EPHB4 HHEX ROBO1 PKD2 DNMT3B TGFB2 CPLANE2 TFB1M CRKL ODAD2 MED1 HAND1 CENPF PAX3 TBX3 EPO KIF3B ZBTB14 NDST1 KMT2B EFNA1 SMARCA4 PTK7 WDR35 NOTCH1 GREB1 HEXIM1 TENT5C ATP2A2 WT1 TMOD1 NOS2 FRS2 EGR2 SAP130 CXCL12 CYP51A1 EGLN1 DYNLL1 QSOX1 HOXB7 SYT1 CRB2 LTBP4 HDAC7 XPNPEP1 NXN SPRY2 SHH RYR1 MEF2C SNAI1 CHMP5 CLEC4E LHX1 RNF4 HM13 LATS2 GATA6 LAMA5 SLIT2 NKX2-5 EPOR FN1 AFDN WDR1 PDPN KMT2D PKP2 ACADVL ERBB3 GBE1 SC5D KDR HSPG2 PNN IFT172 GPC3 ALDH1A2 PARD3 CC2D2A TBX1 GRHL2 SOX11 BMPR1A PDZK1 YWHAE NCSTN DOCK1 CTBP2 ERMP1 PAXIP1 ELP1 PLEKHG5 TBX6 NODAL ABL1 SH3PXD2B IL6ST HACE1 MYH7 TBC1D32 HSD17B7 KIF3A IDUA PRRC2B DCTN5 TCF7L1 CCN1 TIMP3 ACTN4 MIXL1 FURIN NR1D2 CDH5 LEPROTL1 FOXJ1 TGFBR3 PLAGL1 TLL1 MYL7 TP53 MKS1 SH3PXD2A SMAD4 LIN28A DYNC2H1 DAAM1 PROX1 MAP3K1 PLRG1 SHOC2 VCAM1 AR XIRP2 NCOR2 TMEM67 DLL4 RTTN FGF16 TAB1 RHEB TBX5 ADAM17 ATG16L1 KRIT1 DES SMAD2 DHX35 PSPH TBX20 SLC39A4 AXIN2 SSR2 SLC20A2 PIKFYVE GDF1 MYH6 RAC1 LOXL2 PCSK5 RYR2 PLXND1 MED24 CERT1 RAMP2 KLF5 EFNB2 PIGV DLL1 KRAS GAS2L2 GATA5 PLA2G4A WDR62 FOXC1 NR6A1 MEIS2 MMP21 PTEN CXADR ACVR1 MYLK3 TIE1 MYH10 TIMP4 RAF1 BMP2 PRKD1 MYBPC3 NOS3 FUZ LY6E SUFU RAD9A PPARGC1A MDM2 AP2B1 CAV3 GATA4 VAC14 LUZP1 CLU KIDINS220 MECOM TTN PTCD2 PLIN5 EHMT1 ZIC3 NACA CNTRL TAX1BP1 IFT46 KDM4A CBX6 ARSB PPARG DAND5 LMNA ACKR3 CTNNB1 NFATC1 HPRT1 OVOL2 PDLIM7 PCNT DNAAF2 CALR SMAD6 KIFAP3 BICC1 ATE1 DNAH11 PXN PCSK6 WNT5A AARS2 PDPK1 RBM20 PLCE1 OPA3 PRDM16 RBP4 ADM FOXM1 ZNF568 RSPO3 PNPLA2 DYNC2LI1 MUS81 USP9X VCL SNX17 THBS1 TBXT BRAF MYBBP1A CASP8 AKAP12 HTR2B SOD2 POLB ADAMTS9 SEC24B RBPJ MAB21L2 MEIS1 DRC1 DGCR8 CCDC39 FGF8 DISP1 DVL3 EP300 PRKAR1A FGFR2 SLC6A4 CEP290 ZSCAN10 ADAMTS6 PDS5B PTK2 SRSF10 SENP2 ZFPM2 RIPPLY3 SRF DAW1 SLC8A1 DDX3X ANKS6 VHL CIB2 KAT6A RDH10 PRICKLE1 TH CREBBP IFT88 DHRS3 BMPR2 KDM2A IFT27 INTU MYL2 OTX2 ABHD5 ACVRL1 FOXD3 ADRA1B SMG9 BNIP3L RFX3 MYCN VDR MRTFB EDN1 GTF2I ADH5 DCHS1 GAB1 TLR2 SNAI2 SMAD5 AXIN1 MOSPD3 CTNNA3 EPHA3 FREM2 EGFR KDM6A FBN1 DICER1 CHST11 GJA1 ENG NIPBL CDH2 SMYD1 PKD1L1 QRICH1 PRKCI CIRSR JAG1 DNM2 LTBP1 CAPN1 PDGFRA RALA EVL COL1A1 FOXP1 VEGFB PDGFRB PPP1R13L PDHA1 PITX2 PLVAP BTC PIK3CG FRAS1 TDG GNG5 COL18A1 ATMIN ITGB1 MYBPHL DUSP8 IL6 HIF1A TSC2 KCNH2 TXNIP OTUD6B LEFTY1 ADAM19 TRIM45 SEMA3D CITED2 NR2F2 MAPK1 CHD7 EDNRA NOTCH2 MATR3 NGF PCDHA9 JUN FOXH1 TRAPPC10 SHC1 ECE1 CCP110 CCM2 FKBP1B LRP1 PSEN1 NTF3 PARD3B LEFTY2 DNASE1L2 KL PHC1 SLC5A7 HEY2 SPTBN1 MIB1 PIBF1 COL2A1 POR FGFR1 LRP2 CAMSAP3 DSP PRDM4 HOXA3 PATZ1 TFAP2A ALG13 PTPRJ WRN SMAD7 TRIP11 FOXP4 ZFPM1 AGTR2 TNNT2 SMO IGF2 ITGB8 MBD4 TNF CAST SOS1 LDB1 TRAF6 YWHAQ TCF7L2 ACVR2B PPP2R5C WASF2 HBEGF SOX4 CHRD CYP26A1 SGCG GNAQ TCTN2 ODAD3 SETD5 HIRA NEK8 B9D1 IFT140 UBR4 JUND IGHMBP2 HOXB4 IFT25 MAP3K3 BMP4 NPAT MAPK7 DNAH5 SALL4 SGSH SIRT1 FOXC2 CIMAP3 EYA1 CASZ1 ERBB2 CYFIP2 OSR1 HOXA1 APC IFT122 TGFBR2 VEGFA POSTN FLNA IGF2R PTPRB PIP5K1C HOPX

Column: NIHMS2001652-supplement-Supplemental_Data_5.xlsx-Sheet1-Unnamed_3
Genes (81): SETD5 MYH6 LHX2 SMAD2 MYO9B ANK3 CHD7 NALCN CLUH ZEB2 FBN3 PTPN11 GATA6 U2SURP PPP1R12A CHD4 CAD CCNT2 CACNA1A FBN1 KDM5B ACTB CYP21A2 AHNAK BRAF KMT2C SLC22A10 PYGL KMT2D PRRC2B JAG1 RABGAP1L NSD1 KDM5A CORIN FOXC2 CTNNB1 FRYL TBX5 NOTCH1 RPL5 MYRF KRT13 NGFR EEPD1 GANAB GATA4 ITSN2 DSCAML1 RIT1 AKAP12 PTEN LRP1 SCN10A SAMD11 RYR2 POGZ WASHC5 ELN NSD2 NR6A1 CDK13 KMT2A CACNA1C RAF1 SOS1 CRAMP1 FLT4 RYR3 TSC1 LZTR1 NAA15 GPBAR1 PPL LRP1B MYO7B MINK1 DTNA DGUOK ABCC3 RBFOX2

Column: NIHMS2001652-supplement-Supplemental_Tables_1_7_.xlsx-SupplementaryTable1-Unnamed_2
Genes (13): PDP2 GATA4 GATA6 SSH2 SCN5A NFXL1 FGFR1 SOX2 PROX1 VEGFA DDC MEF2C POU5F1

Column: NIHMS2001652-supplement-Supplemental_Tables_1_7_.xlsx-SupplementaryTable2-Unnamed_8
Genes (16): TGFBR1 PKP2 NOTCH2 COL1A2 GBE1 PTPN1 COL5A1 NR2F2 SALL1 BMP10 SHROOM3 JARID2 RBM20 SOX11 MEF2C JAG1
